Paper: PMC4362958
Source: Rummagene, which extracts columns of genes from supplementary tables. Genes are given as human symbols even where the study used another organism, and not in the table's order.

Column: v1.xml-Table_2-Unnamed_0
Genes (8): CDSN IL10 IL13 IL2 IL4 IL5 IL6 IL7
